Paper: PMC4918335
Gene lists read by software from the paper's tables and supplementary files (Rummagene). Names were converted to human gene symbols, whatever the organism studied; row order is not kept.

Column: ncomms8953-s14.xlsx-Sheet1-Unnamed_1
Caption: Supplementary Data 13Genes differentially expressed in RNA-seq data for Y69H versus WT MEF2B-V5 HEK293A cells
Genes (326): ABCA12, ABCA8, ACSM3, ADAM12, ADAMTS1, ADAMTS16, ADAMTS19, ADAMTS5, ADAMTSL5, ADCY5, ADCYAP1, ADCYAP1R1, ADGRA1, ADGRF5, AFAP1L2, AGAP2, AGMAT, AGTR1, ALDH1A2, ALKAL1, ALPK3, AMIGO1, AMOT, ANGPTL2, ANKFN1, ANXA1, AR, ARC, ARHGAP6, ARSD, ARSL, ASB9, ATP2B3, ATP9B, AZGP1, BCAS1, BCHE, BDKRB2, BEX1, BMP5, C14orf39, C16orf89, C19orf33, C3, C6orf132, CA2, CACNG4, CADPS2, CALCRL, CAPN6, CARD11, CATSPERT, CCBE1, CD40, CD6, CD69, CDH4, CDH7, CHRDL1, CHSY3, CLIP4, CLSTN2, CLUL1, CNIH2, CNTD1, COL12A1, COL23A1, COL6A3, CPED1, CTCFL, CYB561, CYP11A1, DDR2, DERL3, DHRS2, DLX2, DOK6, DPP4, DRC11, DUSP10, DUSP2, DYSF, EBF4, ECM1, EDN1, EFEMP2, EFHC2, EFNA2, ELFN2, ELOVL3, ENPEP, ENPP2, EPHA6, EPS8L2, ERBB4, ERVMER34-1, ESRP1, ESX1, FABP6, FAIM2, FAM131B, FAM43A, FBLN7, FBN3, FBP1, FGF5, FHAD1, FIBIN, FN1, FSIP2, GABRA3, GALC, GALNT13, GALNTL6, GASK1A, GFAP, GGN, GHR, GPM6A, GPR37, GYG2, H2AJ, HAAO, HACD4, HCN4, HDX, HES5, HLA-DOA, HLA-DRB5, HOGA1, HOXA11, HOXD13, HRH2, HS3ST5, HTR2C, IAH1, IGFBP4, IGSF10, IKZF1, IL1R2, INA, INPP5K, ISL1, ITGA4, ITGA8, JPH3, KCNJ12, KCNJ3, KCNT2, KHDRBS3, KLK7, KLK8, KRABD1, KRTAP19-1, KRTAP19-5, LAMA2, LHFPL4, LIPG, LPAR5, LRAT, LRP1B, LRP2, LSR, LYL1, MAGEA6, MAGEH1, MAP3K12, MAP3K7CL, MAP6, MAT1A, MEIOC, MEIOSIN, MGST1, MLH3, MPZL2, MST1, MTMR11, MTMR7, MTSS1, MYC, MYCN, NACAD, NCKAP1L, NDRG1, NME5, NOS2, NPR1, NPW, NUPR1, NXPH2, OLFM1, OLFML1, OPRL1, OXER1, OXGR1, P2RX7, PADI3, PAK3, PAMR1, PARD6G, PARP14, PAX1, PCOLCE2, PDGFRB, PENK, PHLDB2, PKP3, PLA2G4A, PLBD1, PLCL1, PLCXD1, PLPPR5, PLXDC2, PLXNA4, POU6F2, PPFIA2, PPL, PPP1R3C, PRAME, PRKG2, PRR16, PRRX1, PTCHD1, PTGER4, PTGIS, RAB42, RAMP2, RARB, RAX, RBFOX3, RBP1, RD3, RFX6, RGS6, RHOD, RIC3, RIOX1, RPS6KA6, RTN4RL1, RUNX3, RXRG, SACK1H, SALL3, SBK2, SCIN, SCNN1A, SCUBE2, SERP2, SERPINF1, SERTM1, SH3TC1, SLC13A3, SLC17A9, SLC18A3, SLC1A2, SLC22A3, SLC2A14, SLC2A3, SLC30A2, SLC35F1, SLC6A3, SLCO1A2, SLIT3, SLITRK6, SMC1B, SORBS2, SOX11, SOX17, SRPK3, ST6GALNAC5, SULF1, SUSD2, SYNPO, SYT1, SYTL1, SYTL3, TAF7L, TCF15, TCN2, TENM1, TENM4, TEX19, TGFBR3L, THBS2, THNSL2, TIPE1, TKTL1, TLE2, TLL1, TM7SF2, TMEFF2, TMEM221, TMEM35A, TMEM42, TMEM59L, TMEM72, TNC, TNK1, TNNI3, TRIB1, TRPM3, TSR1, TTYH1, TUBA4A, ULK2, USP44, UTF1, VAT1L, VAV1, VGLL2, VILL, VPREB3, WDR72, YBX2, ZIC1, ZIC3, ZIK1, ZKSCAN7, ZNF141, ZNF257, ZNF492, ZNF532, ZNF544, ZNF626, ZNF671, ZNF804A

Column: ncomms8953-s13.xlsx-Sheet1-Unnamed_1
Caption: Supplementary Data 12Genes differentially expressed in RNA-seq data for K4E versus WT MEF2B-V5 HEK293A cells
Genes (124): ABCA8, ACE2, ALDH1A2, AR, ASB9, ASTN1, BEND5, BMPER, CA2, CADPS2, CAPN6, CATSPERT, CCDC102B, CCR6, CDH7, CHRDL1, CHSY3, CLCNKA, CLDN3, COL2A1, COL6A3, CYB561, DLGAP1, DUSP2, ERVMER34-1, FABP6, FGF5, FSIP2, GABRA3, GDF15, GHR, GJB7, GPM6A, GPR173, GPR37, GPX3, GRIK3, GSTM4, HAAO, HCLS1, HES5, HLA-DOA, HLA-DRB5, HRH2, HS3ST1, HS3ST5, IAH1, IFI16, IGFBP4, IGLON5, IGSF21, IKZF1, INA, IQCN, ISL1, ITGA8, KCNJ3, KCNT2, KLK8, MAGEA3, MAGEA6, MFAP5, MPZL2, MYO7A, NHLRC1, NLRP11, NMUR2, NUPR1, OLFM1, OLFML1, ONECUT3, OPRK1, OXGR1, PAK3, PAX1, PCDH19, PCDHB10, PCDHB7, PDGFRB, PGR, PI15, PKP3, PLEKHA6, PLPP4, PLPPR4, PLXDC2, POU6F2, PPP1R3C, PRAME, PRKCB, PRKG2, PRLR, PRR16, RAC2, RASGRF2, RBFOX3, RFX6, SLC16A9, SLC17A9, SLC30A2, SLC35F1, SLC6A3, SORBS2, SOX18, SRPK3, STAB1, TCF4, TEK, TENM4, TGFBR3L, THNSL2, TKTL1, TMEM42, TMEM92, TNNI3, TRPM3, ULK2, VAMP8, VAV1, VGLL2, WDR72, YBX2, ZNF467, ZXDA

Column: ncomms8953-s16.xlsx-Sheet1-Unnamed_1
Caption: Supplementary Data 15Genes differentially expressed in MEF2B mutant versus WT GCB DLBCL patient samples
Genes (382): AADACL2, ACCSL, ACTL8, ADAM2, ADCY8, ADGRF4, ADGRG7, ADGRV1, ADH1B, ADRA1B, ADRA1D, AGR3, AICDA, AIF1L, AMER2, AMHR2, ANGPT1, ANKRD30BL, AP1M2, APLN, AQP2, ASCL4, ASMT, ASPN, ASZ1, ATOH1, B3GNT6, BANF2, BBOX1, BMP5, BNIP5, BTN1A1, C11orf87, C12orf56, C1QTNF7, C5orf46, C7orf33, CACNA1D, CACNA1E, CACNG6, CALHM1, CALML3, CCDC27, CCL24, CD5L, CDH18, CEACAM5, CES5A, CFAP91, CGA, CHAT, CHRM4, CHRNA4, CLCNKA, CNGB3, CNTFR, CNTN5, CNTN6, CNTNAP2, COL25A1, COL2A1, COL4A6, CPA6, CRCT1, CRNN, CRYM, CSF2, CSMD1, CSRNP3, CT55, CTNNA2, CXCL6, CXCL8, CXCR1, CXCR2, CYP11A1, CYP24A1, DAZL, DCAF12L1, DCAF8L2, DCC, DDX53, DGKB, DHRS2, DLG2, DMP1, DNAH5, DNER, DOK7, DPP6, DPPA2, DPYSL5, DSC3, DSG1, DSG3, ECRG4, EDN3, EEF1A2, ENHO, EPCAM, EPHA7, EPHA8, ESRP1, EVPL, FADS6, FAM133A, FAM9C, FBP2, FBXO16, FCGR3B, FCRL4, FGFBP1, FGFR3, FMN2, FOXG1, FOXN1, FOXR2, GABRA3, GABRG2, GAD2, GARIN6, GDPD2, GIPC2, GLP1R, GLP2R, GLT1D1, GP9, GPC5, GPR78, GPR88, GRB14, GRPR, GSTM1, GULP1, HAO2, HBA1, HBA2, HBE1, HBG2, HEPACAM2, HHATL, HIF3A, HOXD11, HOXD13, HTR1A, HTR2C, IFNA21, IFNW1, IGF2BP1, IGSF1, IGSF21, IL12B, IL17A, IL17F, IL21, IL36A, IL36RN, IMPG1, IQCJ, ITGB6, IVL, IYD, KAZN, KCNB2, KCNJ16, KCNK2, KCNQ2, KCNT1, KCNV1, KLK10, KLK12, KLK13, KLK5, KPRP, KRT13, KRT14, KRT16, KRT4, KRT5, KRT6A, KRT6B, KRT6C, KRT75, KRT78, KRT9, KRTDAP, LAMC3, LCE3D, LCE3E, LGALS13, LHFPL3, LIN28B, LIPI, LRP1B, LRRC14B, LRRTM3, LRTM1, LY6D, LYVE1, LYZL1, MAB21L1, MAB21L2, MAEL, MAGEA1, MAGEA12, MAGEA4, MAGEA6, MAGEB16, MAGEB17, MAGEB6, MAGEC1, MAGEC2, MAL2, MAMDC2, MATN3, MC4R, MET, MISP, MLC1, MMP1, MMP3, MRAP2, MUC15, MUCL3, MYBPC1, MYF6, MYH6, MYOCD, MYOD1, NAT2, NBPF4, NCR2, NELL1, NEUROD1, NKX2-1, NKX2-3, NKX2-5, NLGN1, NLRP14, NLRP7, NMS, NPY, NPY1R, NPY5R, NR0B2, NR5A1, NTF3, NYX, OGDHL, OIT3, OR51B4, OR6B3, OSTN, OVCH2, OVOL2, OVOL3, P2RX6, P3H2, PADI2, PAX6, PDE2A, PDGFRL, PDX1, PF4V1, PID1, PIK3C2G, PITPNM3, PKD1L2, PKHD1, PLAAT1, PLAC1, PNLIP, PNMA5, POU2AF2, POU6F2, PPBP, PPM1E, PPP1R14A, PPP1R14C, PRAME, PROM1, PRR18, PRSS21, PTPRH, PWWP3B, RAET1E, RASL11B, RBFOX1, REG3A, REG4, RGS7, RGS8, RGSL1, RIMS1, RLN3, RNF17, RORB, RPTN, RSPO4, S100A7, SAA2, SAA4, SBSN, SCEL, SERPINA5, SERPINB13, SERPINB5, SERPINI2, SFN, SFTA2, SFTPB, SH2D4B, SIGLEC11, SIM1, SKOR2, SLC16A9, SLC22A9, SLC30A10, SLC34A1, SLC34A2, SLC5A1, SLC5A12, SLC6A11, SLC6A15, SLC6A5, SLC7A3, SLITRK1, SLITRK5, SMIM24, SOHLH1, SOX2, SPINK7, SPRR1A, SPRR1B, SPRR2B, SPRR2D, SPRR2E, SPRR2G, SPRR3, SPTLC3, SSTR1, SSX1, SSX5, ST6GALNAC1, ST8SIA5, STAB2, STMN2, TAC1, TAS1R1, TAT, TBXT, TCF21, TDRD1, TDRD15, TEX101, TFPI2, TG, TGM3, TGM4, TLCD4, TLX1, TMPRSS11B, TMPRSS4, TNNT2, TPD52L3, TPSD1, TRIM42, TRIM51, TTR, UMODL1, UNC5D, UPK1A, USH2A, VEPH1, VSTM2A, VSTM2L, VWA3A, VWA5B2, WDR72, WNT4, ZIC2, ZNF536

Column: ncomms8953-s3.xlsx-Sheet1-Unnamed_1
Caption: Supplementary Data 2Genes differentially expressed in RNA-seq data for WT MEF2B-V5 versus empty vector HEK293A cells
Genes (402): ABI3BP, ACAN, ACSM3, ACTBL2, ADAM12, ADAMTS1, ADAMTS16, ADAMTS19, ADAMTS5, ADCYAP1, ADGRA1, ADGRF5, ADGRG2, ADPRH, AFAP1L2, AGMAT, AGTR1, ALDH1A1, ALDH1A2, ALKAL1, ALPK2, ALPK3, AMER2, AMHR2, AMIGO1, AMOT, ANGPTL2, ANKRD1, ANKRD65, ANO1, ANXA1, APOBEC3G, ARC, ARK2C, ARSD, ARSL, ASB9, ATOH8, ATP2B3, ATP9B, B3GALT4, BAIAP3, BARHL2, BCLAF3, BLNK, BMERB1, BMP2, BMP5, C14orf39, C16orf89, C3orf80, C6orf132, CACNG4, CADPS2, CALY, CAPN5, CAPN6, CARD11, CCKBR, CCL2, CCN2, CCN3, CCNA1, CD69, CD96, CDC42EP3, CDH13, CDH15, CDH4, CDK18, CDKL5, CERKL, CFAP46, CFAP90, CHRDL1, CHST1, CHST8, CHSY3, CKMT1B, CLIC5, CLIP4, CLSTN2, CLU, CMPK2, COL12A1, COL21A1, COL23A1, COL2A1, COL5A3, COL8A1, CPA4, CPS1, CR2, CRABP1, CRABP2, CRLF1, CRYAB, CSDC2, CTNND2, CYB561, DDN, DDR2, DERL3, DLX2, DPP4, DRC11, DTX4, DUSP2, DYSF, ECM1, EDIL3, EDN1, EFEMP2, EFHC2, EFNA2, EGF, ELFN2, ELOVL3, EMILIN2, EMP1, ENPEP, ENPP2, ENTREP1, EPAS1, EPHA8, EPHB6, EPS8L2, ERBB4, ERVMER34-1, ESRP1, ESRRB, ESX1, F10, FABP6, FAIM2, FAM111A, FAM131B, FBLN7, FGF5, FHAD1, FIBCD1, FN1, FNDC4, FOLR1, FOXN4, FSIP2, FSTL3, FXYD3, FZD10, GADL1, GALC, GALNT13, GASK1A, GEMIN4, GGN, GGT1, GPM6A, GPR37, GPRC5A, GRIN3B, GRM5, GYG2, HAAO, HACD4, HAS2, HCN4, HES5, HHIP, HLA-DRB5, HMGA1, HMSD, HOXA11, HS3ST5, HS6ST3, IAH1, ID1, ID2, ID4, IFITM3, IGFBP3, IGFBP4, IGFBPL1, IGSF10, IKZF3, INA, INSYN2B, IPCEF1, IRAK3, ISL1, ITGA4, ITGA8, ITPR3, JDP2, JPH3, KCNJ12, KCNJ3, KCNK4, KCNS3, KCNT2, KIF26B, KLHL38, KLK8, KRABD1, KRT222, KRT80, LGALS1, LGALS8, LGR5, LHFPL4, LIMS2, LIPG, LRAT, LRP1B, LRP2, LSR, LYL1, MADCAM1, MAGEC1, MAP3K12, MAP3K7CL, MAP6, MEGF6, MEIS3, MEOX1, MFAP5, MGST1, MLH3, MMEL1, MMP10, MPZL2, MRM3, MST1, MTSS1, MXRA8, MYC, MYCN, MYOCD, MYOF, MYOM2, NALF2, NAP1L3, NDRG1, NECTIN4, NEDD9, NHSL2, NME5, NOS2, NPR1, NPTX2, NPW, NTNG2, NUPR1, NXPH2, OAS3, OLFM1, OLFML2B, OLR1, OPRL1, OSTN, OXGR1, P2RX1, PAMR1, PAQR9, PARP14, PCDHB10, PCDHB15, PCDHB7, PCOLCE2, PCSK9, PDZD4, PGR, PHLDB2, PI15, PKP3, PLA2G4A, PLBD1, PLPPR4, PLXDC2, PLXNA4, POU6F2, PPFIA2, PPP1R3C, PPP1R3G, PPP2R2B, PPP2R2C, PRKG2, PRR16, PRRX1, PRSS23, PSG4, PSORS1C1, PTCHD1, PTGIS, QRFPR, RAB39A, RAB42, RAI2, RASGRF1, RAX, RBFOX3, RBMS3, RBP1, RD3, RGS16, RGS7, RGS7BP, RIC3, RIOX1, ROR2, RPRML, RPS6KA6, RSAD2, RUNX3, SALL3, SARDH, SCUBE2, SEMA3F, SERPINB8, SERPINF1, SERTM1, SFRP2, SH3TC1, SH3TC2, SLC13A3, SLC16A11, SLC17A9, SLC1A2, SLC22A31, SLC2A14, SLC2A3, SLC35F1, SLC4A4, SLIT3, SMC1B, SMPD1, SNPH, SORBS2, SOX11, SRPK3, ST6GALNAC5, ST8SIA2, STXBP5L, SULF1, SUSD2, SUSD4, SYNPO, SYTL3, TAF7L, TCF15, TCN2, TENM2, TGFBR3L, TGM2, THBS1, THNSL2, TINAGL1, TIPE1, TKTL1, TLE2, TLL1, TM6SF2, TMBIM1, TMEM42, TMEM59L, TMPRSS2, TNC, TNK1, TNNI3, TRANK1, TRIB1, TRIL, TSR1, TSTD1, TTBK1, ULK2, USP44, UTF1, VAT1L, VAV1, VILL, VLDLR, VPREB3, VWA5A, WDR72, WFIKKN2, WNT8B, WTIP, YBX2, ZIC1, ZKSCAN7, ZNF257, ZNF467, ZNF469, ZNF486, ZNF492, ZNF532, ZNF544, ZNF563, ZNF626, ZNF671, ZNF730, ZNF90

Column: ncomms8953-s15.xlsx-Sheet1-Unnamed_1
Caption: Supplementary Data 14Genes differentially expressed in RNA-seq data for D83V versus WT MEF2B-V5 HEK293A cells
Genes (82): ADPRH, ALDH1A2, ALPK3, ANKRD65, ARMCX1, CADPS2, CATSPERT, CHSY3, CLIP4, COL17A1, COL3A1, CYB561, DRC11, DUSP2, ELOVL3, ENPEP, ENPP2, ERVMER34-1, ESRP1, FABP6, FSIP2, GALC, GALNT13, GSTM4, HAAO, HES5, HS3ST5, IFI16, IGFBP4, INA, ISL1, KCNT2, KRABD1, LHFPL4, MAGEA6, MLH3, MPZL2, MXRA8, MYC, MYRIP, NDRG1, NECTIN4, NRK, NUPR1, OLFM1, OSTN, P2RX1, PGR, PKP3, PLAC1, PLBD1, PLXDC2, POU6F2, PPL, PPP1R3C, PRKG2, PRLR, PTAFR, RBFOX3, RUNX3, SERPINF1, SFRP2, SLC30A2, SLC6A3, SMC1B, SORBS2, TENM1, TGFBR3L, TLE2, TLL1, TMEM42, TNNI3, TSTD1, ULK2, VAMP8, VAV1, WDR72, YBX2, ZMAT1, ZNF467, ZNF626, ZNF804A
